Paper: PMC12212627
Gene lists read by software from the paper's tables and supplementary files (Rummagene). Names were converted to human gene symbols, whatever the organism studied; row order is not kept.

Column: ci4c00087_si_001.pdf-7-S19
Genes (9): RPS26 RPS20 RPS27 RPS25 RPS28 RPS23 RPS24 RPS21 RPS29
